Gene lists read by software from the paper's tables and supplementary files (Rummagene). Names were converted to human gene symbols, whatever the organism studied; row order is not kept.

Genes (5): CHAC1 GPX4 SLC7A11 TXN2 TXNRD2
Column: jci-135-190215-s017.pdf-6-Unnamed_0; jci-135-190215-s019.xlsx-S6L-Unnamed_0

Genes (9): ACSL3 COASY GAPDH PANK1 PANK2 PANK3 TXN TXN2 TXNRD2
Column: jci-135-190215-s017.pdf-7-Unnamed_0

Genes (6): GCLC GPX4 PTGS2 SLC7A11 TXN2 TXNRD2
Column: jci-135-190215-s019.xlsx-S6J-Unnamed_0

Paper: PMC12483566
